Paper: PMC12888792
Source: Rummagene, which extracts columns of genes from supplementary tables. Genes are given as human symbols even where the study used another organism, and not in the table's order.

Column: v1.xml-Table_1-Gene
Genes (7): FCER2, XBP1, IRF8, MS4A1, IL4R, IRF4, PRDM1
